Paper: PMC4824034
Gene lists read by software from the paper's tables and supplementary files (Rummagene). Names were converted to human gene symbols, whatever the organism studied; row order is not kept.

Column: supp_evw026_TableS4.xlsx-Sheet1-Cluster_Xu_et_al
Caption: Supplementary Data
Genes (5): C5, C3, C4A, C2, C6
